Source: Rummagene, which extracts columns of genes from supplementary tables. Genes are given as human symbols even where the study used another organism, and not in the table's order.

Genes (16): ATP5PF, BAG6, C6orf47, CLIC1, F10, F11, F12, F5, F7, F8, F9, GPANK1, MSH5, PRB3, RLN2, WHR1
Column: jcb_202409123_datas2.xlsx-Bladder_samples-Unnamed_2

Genes (392): ABI3BP, ACER2, ACTA2, ACTG2, ACVR2A, ADAMTS1, ADAMTS2, ADARB1, AEBP1, AGPAT4, AHI1, AKT3, ALDH1L2, AMOTL1, ANGPTL2, ANKRD1, ANTXR1, APOE, ARC, ARHGAP20, ARHGAP24, ARHGAP25, ARHGEF25, ARHGEF28, ARK2C, ARSI, ASPHD2, ATP2A2, AXL, BACH1, BAG3, BCAR1, BCL2L11, BCOR, BMAL1, BMP1, BNC1, CACNB4, CADM1, CALD1, CALU, CARD10, CAV1, CBLB, CCDC3, CCDC85B, CCND2, CD36, CDC42EP2, CDH13, CDH3, CDH4, CDKN1A, CHST3, CHST7, CLIP3, CLMP, CNN1, CNP, CNRIP1, COL12A1, COL14A1, COL16A1, COL18A1, COL23A1, COL4A1, COL4A2, COL5A1, COL5A2, COL7A1, COL9A2, CPNE8, CPXM1, CRISPLD1, CRLF1, CRYAB, CSDC2, CSPG4, CSRP2, CTNNAL1, CXCL14, CYGB, DCBLD2, DCHS1, DCUN1D3, DKK3, DLK2, DMWD, DOCK10, DPYSL3, DST, DUSP6, DUSP7, DZIP1L, EBF3, EDNRB, EEPD1, EFNB1, EGFR, EGR2, EGR3, ELK3, ELOVL4, ELP5, ENC1, ENPP2, EOGT, EPAS1, EPDR1, ERF, ETS1, EVA1A, EVC, EXT1, FABP5, FAM184A, FAM216A, FAS, FBXO30, FERMT2, FEZ1, FGFRL1, FGL2, FHL1, FHOD3, FJX1, FLNC, FLRT2, FMOD, FOXP1, FST, FZD8, GEM, GJA1, GJC1, GNAI1, GNB4, GNG11, GOLIM4, GPC3, GPR176, GPSM1, GSN, GYPC, HAS2, HDAC4, HEG1, HRAS, HS3ST3A1, HSPG2, HTRA1, ICAM1, ID4, IGFBP2, IGFBP3, IGFBP4, IGFBP6, IL17RD, IL6, IL6ST, ISM1, ITGA1, ITGA6, ITGA9, ITGB1, ITGB4, ITM2A, JAG1, JAM2, JAM3, KANK4, KCNIP3, KCNMA1, KCNMB1, KLHL21, KLHL29, KLHL42, L3HYPDH, LAMA1, LAMB1, LAMC1, LBH, LCA5, LCAT, LGALS1, LGR6, LHFPL6, LIFR, LIMA1, LIMS2, LMOD1, LRCH2, LRP1, LRP4, LRRC8C, LRRN1, LTBP4, LUZP1, MALT1, MAMDC2, MAOB, MAP3K7CL, MATN2, MBNL1, MCAM, MEDAG, MEF2C, MEST, MFNG, MGARP, MICAL2, MME, MMP2, MPDZ, MRGPRF, MSRB3, MSX1, MTCL2, MTSS1, MXRA7, MYC, MYH11, MYL9, MYLK, NBL1, NDN, NETO2, NGF, NGFR, NLGN2, NNMT, NPTX2, NRCAM, NRG1, NRP1, NRP2, NSG1, NT5E, NTRK2, NUDT11, NXN, OSBPL6, OSR1, PAMR1, PARD6G, PCBP4, PCDH18, PCDH19, PCDH7, PCOLCE, PDGFA, PDLIM4, PDLIM7, PDPN, PEG3, PGF, PHLDA3, PHLDB1, PKD1, PKNOX2, PLA2G7, PLEKHA4, PLS3, PLXNA2, PODN, POPDC1, POPDC2, POSTN, PPP1R14A, PPP1R18, PPP1R3C, PRDM1, PRICKLE1, PRICKLE2, PRNP, PROS1, PRRX1, PRX, PTGS2, PTPRE, PXDC1, PXN, RAB34, RAPGEF1, RARRES2, RASIP1, RASL12, RBPMS, RCN3, RCSD1, RECK, RELN, RFX2, RHOJ, RND3, RUSC2, SBSPON, SCARF2, SCHIP1, SCML2, SEC24D, SEMA3C, SEMA5A, SERPINF1, SERPING1, SERPINH1, SGCB, SGIP1, SH2D5, SH3TC1, SIAH2, SIMC1, SKI, SLC12A4, SLC1A3, SLC1A5, SLC25A4, SLC27A3, SLC27A6, SLC2A3, SLC4A3, SLC6A8, SLCO3A1, SLIT2, SLIT3, SMIM13, SMTN, SNAI2, SNTB2, SOBP, SORBS1, SORCS1, SOX11, SPHK1, SPRED1, SRGN, SRPX, SSBP2, SSH1, STAC2, STARD8, STXBP4, SULF1, SVEP1, SYDE1, SYNM, TACC1, TAGLN, TBX2, TCF4, TCF7L1, TCOF1, TENM3, TES, TGFB1I1, TGFBR3, THBS1, THSD1, THY1, TIMP3, TINAGL1, TM7SF3, TMEM121, TMEM178A, TMEM201, TMEM204, TMEM47, TMEM64, TNS1, TOX, TPM2, TPST1, TRO, TRPC1, TSHZ2, TSHZ3, TSKU, TSPYL2, TTYH2, TUBB6, TWIST2, UNC45A, UPP1, VCAN, VGLL3, VIM, WIPF1, WTIP, YAF2, ZC3H12B, ZNF219, ZNF423
Column: jcb_202409123_datas3.xlsx-C181_vs_vector_mammary_heatmap-Unnamed_1

Genes (224): ABLIM1, ACADM, ACSS2, ADAMTS1, ADAMTS5, ADHFE1, ADM, AGTR2, AMPD3, ANGPT2, AQP1, ARHGAP18, ARHGAP20, ARHGAP28, ARID5B, ARL6IP1, ARNT2, ARRDC3, AUTS2, BNIP3L, BUB1, C3AR1, CAND2, CASP12, CBX6, CCNB1, CD24, CD36, CD93, CDC42EP2, CDH2, CDKN3, CELF2, CENPK, CLIP4, CNKSR3, CPA6, CPAP, CTNNAL1, CYP1B1, CYP7B1, DAB2, DBP, DCLK1, DDC, DDIT4L, DHRS3, DIXDC1, DTL, DZIP1, EBF3, EDNRB, EIF2AK2, ELOVL6, EPHA7, EPHX1, EVI2A, EYA1, EYA4, FAT4, FBXL7, FGF7, FGFR2, FIGNL1, FMNL2, FOXC1, FOXP2, GAMT, GAS1, GAS2, GBP2, GLRX, GSTM2, GULP1, HERC6, HMMR, HOXC10, IDH1, IFIT1, IFIT2, IFIT3, IGF1, IGFBP5, IL18, IL1RN, IL6ST, IRS1, ITGB3BP, KCND2, KLHL24, KNSTRN, LAMA4, LDB2, LGR4, LIFR, LMO7, LPAR4, LPL, LRRCC1, LRRN3, LUM, MAP2, MARCKS, MASTL, MBNL3, MED12L, MEF2C, MEIS2, MEST, MGST1, MKI67, MLLT3, MMP11, MMP16, MPPED2, MRC1, MRGPRF, MSH6, MTERF2, NFIA, NFIB, NFIX, NMI, NPR3, NQO1, NR1D2, NUF2, NUSAP1, OGN, OSR1, PALMD, PARP9, PBX1, PCDH7, PCDH9, PDE1A, PDE5A, PDGFRA, PDK4, PDLIM2, PDP1, PEG3, PER3, PHIP, PIK3R1, PIK3R3, PLCB1, PLEK, PLEKHG1, PLEKHH2, PLSCR2, PMP22, PPP1R3C, PRICKLE2, PRIM1, PRKAR2B, PRRX1, PRSS35, PTEN, PTPRD, PTX3, RAB30, RASGRP3, RCBTB2, REPS2, RFC3, RFC4, RNASEL, RND3, RSPO2, RSPO3, RTP4, RUNX1T1, S1PR3, SBK1, SCARA3, SCARA5, SEMA3A, SERPINB9, SESN1, SESN3, SH3BGRL, SH3BP5, SHOX2, SIM2, SIX1, SLC12A2, SLC14A1, SLC16A4, SLC24A3, SLC40A1, SMARCA2, SORBS2, SORD, STAT1, STMN1, STMN2, SVIL, SYT11, TCEA3, TCEAL1, TCF7L2, TGFBR3, THBD, THSD7A, TK1, TLE6, TMEM53, TMEM86A, TOX, TRIM2, TRIM21, TRIM37, TRPS1, TSHZ1, UNC5C, USP18, VCAM1, WDR19, ZFAND1, ZFHX4, ZFP28, ZIC1, ZWILCH
Column: jcb_202409123_datas3.xlsx-C181_vs_vector_TGBF1_heatmap-Unnamed_1

Genes (1293): ABCA1, ABCA12, ABCC4, ABCE1, ABCF2-H2BK1, ABHD2, ABI3BP, ABLIM1, ABRAXAS1, ACADSB, ACAP2, ACBD3, ACER2, ACTR3, ADAM10, ADAM12, ADAM17, ADAR, ADCY5, ADD3, ADGRG6, ADNP2, AEBP2, AFAP1, AFDN, AFF1, AFF3, AFF4, AGFG1, AGL, AGO4, AGPAT5, AGPS, AGTR1, AHCYL2, AHNAK, AHR, AKAP11, AKAP12, AKT2, AKT3, ALDH3B2, ALDH6A1, ALG11, AMIGO2, AMOT, AMOTL1, ANK1, ANKEF1, ANKFY1, ANKIB1, ANKRD17, ANKRD28, ANKRD30A, ANKRD30B, ANKRD36C, ANKRD40, ANKRD50, ANKRD52, ANKS1A, ANO1, ANO6, ANTXR1, AOX1, AP1AR, AP1G1, AP2B1, AP3M1, AP3S2, AP5M1, APBB2, APC, APOOL, APPBP2, APPL1, AQP9, ARFGEF3, ARHGAP11A, ARHGAP29, ARHGAP32, ARHGAP35, ARHGAP5, ARHGEF12, ARHGEF6, ARID1A, ARID4A, ARID4B, ARID5B, ARIH1, ARL5A, ARL6IP6, ARMH4, ARNT2, ARPC4-TTLL3, ARPP19, ARSG, ASAP1, ASAP2, ASH2L, ASPH, ASXL2, ATAD2, ATF1, ATF6, ATF7IP, ATG2B, ATM, ATP10D, ATP11A, ATP11B, ATP13A3, ATP1A3, ATP1A4, ATP2A2, ATP2B1, ATP6V1C1, ATP8B1, ATP9A, ATRN, ATRNL1, ATRX, ATXN1L, ATXN7, AZI2, AZIN1, B3GALNT1, B3GALT9, B4GALNT2, B4GALT5, BACE1, BAG4, BAZ1B, BAZ2A, BAZ2B, BBX, BCAS1, BCL2, BCL2L11, BCL9, BCL9L, BCLAF1, BLTP1, BLTP2, BLTP3A, BLTP3B, BMI1, BMP2K, BMPR1A, BMPR1B, BMPR2, BOD1L1, BPNT2, BPTF, BRCA2, BRD10, BRD3, BRPF3, BRWD3, BTAF1, BZW1, C11orf58, C9orf152, CA12, CALCOCO2, CALU, CAMK2D, CAMSAP1, CAMSAP2, CAND1, CANX, CAPRIN1, CAPZA2, CBLL1, CCDC170, CCDC186, CCDC47, CCDC91, CCDC93, CCND1, CCNE2, CCNG2, CCNT1, CCP110, CD302, CD36, CD68, CD84, CDC14A, CDC27, CDC42BPA, CDC42BPB, CDC6, CDC73, CDH1, CDH11, CDH13, CDK12, CDYL2, CEACAM1, CEACAM5, CEACAM6, CELF2, CEP350, CERS6, CERT1, CFAP97, CGGBP1, CGNL1, CHAMP1, CHD6, CHML, CHRDL1, CHRNA6, CHRNB2, CHST15, CILP, CIPC, CKAP2L, CKAP5, CLASP2, CLCN3, CLIP1, CLOCK, CLPX, CLSPN, CLSTN2, CLTC, CMIP, CMTR2, CNNM4, CNOT6, CNOT6L, CNOT7, CNST, CNTN1, COBL, COBLL1, COL10A1, COLEC12, COMMD3-BMI1, CORO2A, CPB1, CPD, CPEB2, CPEB4, CPED1, CPNE3, CPSF2, CPT1A, CRACD, CREB1, CREBBP, CRIM1, CRYBG1, CSNK1A1, CSNK1G3, CSNK2A1, CTDSP2, CTDSPL2, CTNNB1, CTNND1, CTNND2, CTR9, CTTNBP2NL, CUL2, CX3CR1, CYB5R4, CYBB, CYBRD1, DAAM1, DAB2, DACH1, DBT, DCAF10, DCAF17, DCAF7, DCHS1, DCK, DCLK1, DCP1A, DCUN1D1, DDHD2, DDI2, DDR2, DDX18, DDX21, DDX3X, DDX46, DDX60, DENND11, DENND1B, DENND4C, DHX40, DIO2, DIP2B, DIS3, DIXDC1, DLC1, DNAH10, DNAJB14, DNAJB4, DNAJC10, DNAJC14, DNAJC6, DOP1B, DPP8, DR1, DSE, DSG2, DSP, DTL, DUSP16, DUSP4, DYNC1LI2, E2F8, EAF1, ECEL1, ECT2, EEA1, EEIG1, EEIG2, EFCAB14, EFEMP1, EFR3A, EGR3, EIF2AK2, EIF2S1, EIF3A, EIF4E, EIF4E3, EIF5, ELAPOR2, ELF1, EML1, ENAH, ENOX2, ENPP1, ENPP5, ENTPD1, EP300, EPB41, EPB41L2, EPB41L3, EPB41L4A, EPC2, EPN2, EPN3, EPS8, ERAP1, ERBB4, ERBIN, ERC1, ERLIN1, ERLIN2, ERMP1, ESCO2, ESR1, ESRRG, ETV3, EVC, EXOC2, EXOC5, EXOC6, F11R, F2R, F2RL2, FADS2, FAM111B, FAM13B, FAM234B, FAM76B, FAM91A1, FBN1, FBXL17, FBXL20, FBXO21, FCF1, FCHO2, FECH, FEM1B, FGF10, FGFR1, FGL2, FILIP1L, FKBP15, FKTN, FMC1-LUC7L2, FNDC1, FNDC3A, FNIP2, FOXJ2, FOXN3, FPGT, FPR3, FRMD6, FRS2, FRY, FSTL1, FYTTD1, G2E3, G3BP2, GAB1, GALNT1, GALNT5, GALNT6, GALNT7, GAPVD1, GAS2L3, GAS7, GASK1B, GATAD2B, GCC2, GCLM, GCNT1, GFPT1, GGA2, GIGYF2, GJA1, GLCE, GLI3, GLRB, GMFB, GNA13, GNAO1, GNB4, GNG12, GNL3L, GNPNAT1, GOLIM4, GOSR1, GPAT4, GPATCH8, GPD1L, GPD2, GPR107, GPRC5A, GPRIN3, GREM1, GRHL2, GRIA2, GRIA3, GRIK3, GSE1, GSTCD, GTF2A1, GTF2H3, GTF2I, GTF3C4, GUCY1A1, HACD3, HBP1, HBS1L, HCAR1, HDC, HDGFL3, HEATR1, HEATR5B, HEG1, HELZ, HEPACAM2, HERC1, HERC3, HIF1AN, HINT3, HIP1, HIPK1, HIPK3, HIVEP2, HLF, HLTF, HMCN1, HMG20A, HMGXB4, HOMER1, HOOK1, HOOK3, HP1BP3, HPS5, HS6ST3, HSPA13, HSPA4L, HSPE1-MOB4, ICE1, IDS, IGF1R, IGSF3, IKZF5, IL6ST, INCENP, INHBA, INPP4B, INTS2, IPO7, IPO8, IREB2, ISG20L2, ISY1-RAB43, ITCH, ITGA1, ITGA11, ITGA2, ITGAV, ITGB6, ITPR1, ITPR2, ITPR3, ITPRID2, ITPRIPL2, KAT6A, KAT6B, KAT7, KBTBD4, KCMF1, KCND2, KCND3, KCNJ3, KCNK2, KCTD20, KCTD3, KCTD9, KDM1B, KDM5A, KIAA0232, KIAA1217, KIAA1671, KIDINS220, KIF11, KIF13B, KIF16B, KIF1B, KIF21A, KIF2A, KIF3A, KIF3B, KIF5B, KIT, KLF10, KLF11, KLF3, KLF7, KLHL11, KLHL2, KLHL20, KLHL28, KLHL42, KLHL5, KMT2A, KMT2D, KMT2E, KPNA1, KPNB1, KSR1, LAMA2, LAMC1, LANCL1, LARP1, LARP4, LATS1, LCOR, LGALS8, LGR4, LHFPL2, LIG3, LIMCH1, LIMD1, LIN54, LIPA, LMBR1, LMBRD2, LMX1B, LNPK, LONRF2, LPIN2, LPP, LRIG1, LRP10, LRP12, LRP2, LRRC58, LRRC8B, LTBP2, LTN1, LUZP1, LYRM2, LYZ, LZTFL1, MAGI1, MAML1, MAML3, MAN1A1, MAN2A2, MAP3K2, MAP3K20, MAP9, MAPK1, MAPK14, MAPK6, MAPK8, MAPK9, MARCHF5, MARCHF7, MARCHF8, MARK2, MARVELD2, MATR3, MBNL2, MBTPS2, MCMBP, MED1, MED13, MED14, MEGF9, METTL14, MEX3C, MFSD6, MGAT4A, MGAT5, MGLL, MIB1, MICAL2, MICAL3, MID2, MIDEAS, MIEF1, MIER3, MIGA1, MINDY2, MKI67, MMGT1, MORF4L1, MOSPD2, MOXD1, MRC1, MRTFB, MS4A7, MSL1, MSL2, MSR1, MTCL1, MTCL2, MTDH, MTF1, MTMR12, MTMR3, MTSS2, MXRA5, MYCBP2, MYH10, MYH11, MYLK, MYO10, MYO1D, MYO5A, MYO5C, MYO6, MYO9A, MYOF, N4BP2, NAA15, NAA35, NAA50, NAALADL2, NAB1, NAV1, NAV2, NAV3, NBN, NBPF14, NBPF15, NBPF19, NBPF20, NBPF26, NBPF6, NBPF9, NBR1, NCAM2, NCAPD2, NCEH1, NCKAP1, NCOA1, NCOA2, NCOA3, NCOA4, NDE1, NDST1, NDUFS1, NEDD1, NEK4, NELL2, NEMP1, NEO1, NETO2, NF1, NFAT5, NFATC3, NFIC, NFKB1, NIBAN1, NID1, NIPA1, NLN, NMNAT2, NOCT, NOMO3, NOS1AP, NOTCH2, NOTCH2NLA, NPAT, NPTN, NR1D2, NR2C2, NRIP1, NRIP3, NSD1, NSD3, NSF, NSG2, NTN4, NTRK2, NUAK1, NUDT3, NUFIP2, NUP153, NUP160, NUP210, NUP58, NUSAP1, OAS3, OCRL, OGFOD1, OGN, OLR1, OPA1, OSBP, OSBPL8, OTUD4, OTUD6B, OTUD7B, OXR1, PAK2, PALLD, PALM2AKAP2, PANK3, PAPSS2, PARG, PARP4, PARVA, PATL1, PBRM1, PBX3, PCDH1, PCDH7, PCDH9, PCDHA10, PCDHGB5, PCDHGB7, PCLO, PCSK1, PCSK6, PCYOX1, PDCD6IP, PDE10A, PDE12, PDE4B, PDGFC, PDLIM5, PDP1, PDPK1, PDPR, PDS5A, PDS5B, PDZD2, PDZD8, PEAK1, PECAM1, PEG3, PER3, PEX19, PEX26, PEX5L, PFKFB3, PGGT1B, PGM2, PGR, PHACTR2, PHAX, PHC3, PHF20L1, PHF3, PI15, PIEZO2, PIGN, PIGS, PIK3C2A, PIKFYVE, PIP4P2, PIP5K1A, PJA2, PKD2, PKN2, PLEKHA3, PLEKHA6, PLEKHB2, PLPBP, PLPP3, PLS1, PLXNC1, PODXL, POLK, POLR1B, POM121, PPAT, PPFIA1, PPFIBP1, PPIP5K1, PPP1R12A, PPP1R12B, PPP2R1B, PPP2R5D, PPP4R2, PPP6R3, PREPL, PRKACB, PRKAR1A, PRKAR2A, PRKD3, PRKDC, PRLR, PRPF40A, PRR11, PRRC2B, PSD3, PTAR1, PTBP3, PTPN11, PTPN13, PTPRC, PTPRF, PTPRG, PTPRK, PTPRN2, PTPRT, PUM2, QKI, QSER1, QTRT2, RAB11FIP1, RAB11FIP2, RAB11FIP4, RAB14, RAB21, RAB27B, RAB30, RABEP1, RABGAP1, RABL3, RACGAP1, RAD21, RAD23B, RAD51AP1, RALGAPA2, RALGAPB, RALGPS2, RANBP2, RAP2C, RAPGEF1, RAPGEF2, RAPGEF5, RAPH1, RASA1, RASAL2, RASEF, RASSF6, RASSF8, RB1, RBBP4, RBL2, RBM12, RBM18, RBM7, RC3H2, RCHY1, RCOR1, RDX, RECQL, REL, RET, RFC1, RFFL, RFX7, RGP1, RGPD5, RGS4, RGS5, RHBDD1, RHOH, RHPN2, RIC1, RIF1, RIMS4, RIN2, RLIM, RMI1, RNF11, RNF111, RNF14, RNF19A, RNF2, RNF20, RNF41, RNF43, RO60, ROBO1, ROCK1, ROCK2, RPRD1B, RPRD2, RPS6KA5, RRM2, RRM2B, RRP15, RSBN1, RSF1, RTL6, RTL9, RUBCN, SACK1D, SAMD8, SAMD9, SARM1, SASH1, SBNO1, SCAMP1, SCD, SCG3, SCIN, SCRN1, SCYL2, SDE2, SDR42E1, SEC23A, SEC23IP, SEC24A, SEC24B, SEC24C, SEC24D, SECISBP2L, SEL1L, SELE, SELENOP, SELENOT, SEMA3C, SEMA3E, SEMA5A, SEMA6D, SENP1, SENP2, SEPTIN10, SERINC1, SERINC3, SERINC5, SERTAD2, SESN3, SESTD1, SET, SETD2, SETD5, SETD7, SF3A1, SFXN1, SGMS2, SH3D19, SH3RF1, SHISA2, SHPRH, SHROOM3, SIN3A, SIPA1L2, SIPA1L3, SIX4, SKAP2, SKIC3, SKIL, SLAIN2, SLC10A7, SLC12A2, SLC12A6, SLC16A6, SLC25A24, SLC25A36, SLC25A40, SLC28A3, SLC30A8, SLC30A9, SLC35A5, SLC35D1, SLC38A1, SLC39A14, SLC39A6, SLC44A1, SLC4A4, SLC4A7, SLC6A6, SLC7A1, SLC7A2, SLC8A1, SLFN11, SLFN5, SLIT3, SLK, SLMAP, SMAD2, SMAD4, SMAD5, SMARCAD1, SMARCC1, SMC1A, SMC2, SMC3, SMC4, SMC5, SMCHD1, SMCR8, SMG1, SMG8, SMIM14, SMNDC1, SMURF2, SNAP25, SNURF, SNX13, SNX19, SNX30, SOAT1, SOCS6, SORBS2, SORCS1, SORD, SORL1, SOS1, SOS2, SP1, SPAG9, SPECC1L, SPIN1, SPIRE1, SPOCK1, SPOPL, SPPL3, SPRED2, SPTY2D1, SRCAP, SRGAP2B, SRPK2, SRRM1, SSH1, SSX2IP, ST13, ST3GAL1, ST8SIA6, STAG1, STAM, STAT3, STAU2, STC1, STEAP4, STK38L, STRN, STT3B, STX7, SUSD6, SUZ12, SYDE2, SYNPO2, SYNRG, SYT1, SYT13, SYT7, TAB2, TAB3, TACC1, TAF2, TANC2, TAOK1, TAPT1, TBC1D5, TBC1D9, TBL1X, TCF12, TCF4, TCF7L2, TCIM, TCP11L2, TEAD1, TENT4B, TET2, TEX14, TEX2, TFAM, TFRC, TGFB2, TGFBR2, TGFBRAP1, TGIF2-RAB5IF, TGOLN2, THBS1, THBS2, THRAP3, THRB, TIGAR, TIRAP, TJP1, TJP2, TLK1, TLR1, TLR3, TLR4, TM4SF18, TM7SF3, TM9SF3, TMED5, TMED7-TICAM2, TMEM106B, TMEM123, TMEM127, TMEM131, TMEM135, TMEM150C, TMEM154, TMEM184C, TMEM192, TMEM245, TMEM268, TMEM33, TMEM38B, TMEM39A, TMEM63C, TMEM64, TMEM87B, TMF1, TMPO, TMTC1, TMTC2, TMX4, TNFRSF11B, TNFSF10, TNIK, TNKS, TNKS2, TNPO1, TNRC18, TNS1, TNS3, TOM1L1, TOR1AIP1, TOX3, TPD52, TRAPPC10, TRIM14, TRIM25, TRIM32, TRIM37, TRIM44, TRIP11, TRIP12, TRIQK, TRPA1, TRPM7, TRPS1, TSPYL4, TSTD2, TTC3, TTC33, TTF2, TULP4, TVP23C-CDRT4, TXNDC16, TXNRD1, UBA6, UBE3A, UBE3C, UBE4A, UBP1, UBQLN1, UBR1, UBXN2B, UBXN7, UEVLD, UGDH, UHMK1, ULK2, UNC119B, UNC13A, UNC13B, URI1, USO1, USP1, USP14, USP22, USP24, USP37, USP46, USP53, USP8, USP9X, UTP23, UTRN, VANGL1, VAV3, VCAN, VCL, VEZF1, VPS41, VPS4B, VPS50, VWA2, WAC, WASF2, WASHC4, WBP11, WDFY3, WDR26, WDR3, WDR31, WDR44, WDR47, WEE1, WIPF2, WNK1, WNT5A, WWC2, WWP1, XPO7, XPOT, XPR1, XRN2, YAP1, YIPF6, YME1L1, YPEL2, YTHDF3, ZBED6, ZBTB10, ZBTB21, ZBTB33, ZBTB38, ZBTB41, ZBTB6, ZC3H13, ZC3HAV1L, ZDHHC2, ZEB1, ZFAND3, ZFP30, ZFP91, ZFR, ZMYM4, ZMYND11, ZNF106, ZNF148, ZNF217, ZNF24, ZNF281, ZNF292, ZNF320, ZNF384, ZNF45, ZNF468, ZNF486, ZNF562, ZNF573, ZNF587, ZNF592, ZNF609, ZNF618, ZNF623, ZNF649, ZNF664, ZNF675, ZNF678, ZNF689, ZNF704, ZNF770, ZNF776, ZNF800, ZNF827, ZNF860, ZNF92, ZNFX1, ZNRF3, ZPLD1, ZRANB1, ZZEF1
Column: jcb_202409123_datas5.xlsx-DN_DEGs-genes

Genes (454): ABCF2-H2BK1, ABHD2, ACAP2, ACER2, ACTR3, ADAM10, ADAM17, ADAR, AFF1, AFF4, AHNAK, AKAP11, AKT2, ANKFY1, ANKRD17, ANKRD40, ANKRD52, ANKS1A, AP1AR, AP3M1, AP3S2, APC, APOOL, APPL1, ARHGAP35, ARHGAP5, ARHGEF12, ARID1A, ARID4A, ARID4B, ARL5A, ARL6IP6, ASAP1, ASAP2, ASXL2, ATF1, ATG2B, ATP13A3, ATP2A2, ATP2B1, ATRN, ATRX, ATXN1L, B3GALT9, BAZ1B, BAZ2A, BAZ2B, BBX, BCL9L, BCLAF1, BLTP1, BLTP2, BLTP3A, BMP2K, BMPR1A, BMPR2, BOD1L1, BPTF, BRD10, BRPF3, BTAF1, BZW1, C11orf58, CAMSAP1, CAPRIN1, CAPZA2, CCDC186, CCNG2, CCNT1, CDC42BPB, CDC73, CDH13, CEP350, CERT1, CFAP97, CHAMP1, CHD6, CLASP2, CLCN3, CLIP1, CLOCK, CLTC, CNOT6, CNOT6L, CNOT7, COMMD3-BMI1, CPEB4, CPNE3, CPSF2, CREBBP, CSNK1G3, CSNK2A1, CTDSP2, CTDSPL2, CTNNB1, CYB5R4, DBT, DCK, DDX21, DDX3X, DDX46, DENND11, DENND4C, DIP2B, DIS3, DNAH10, DNAJC10, DNAJC14, DPP8, DR1, DYNC1LI2, EAF1, EEA1, EFCAB14, EFR3A, EIF3A, EIF4E, ELF1, EP300, EPB41, EPB41L2, EPB41L3, ERBIN, ERC1, ERMP1, ETV3, EVC, EXOC5, FBN1, FBXO21, FCF1, FMC1-LUC7L2, FNIP2, FYTTD1, G3BP2, GAB1, GAPVD1, GCC2, GIGYF2, GNA13, GOLIM4, GPR107, GSE1, GSTCD, GTF2I, GTF3C4, HBS1L, HEATR1, HEATR5B, HELZ, HERC1, HIF1AN, HIPK1, HLTF, HMGXB4, HSPE1-MOB4, ICE1, IDS, INTS2, IPO7, IREB2, ITCH, ITPR1, KAT6A, KAT7, KBTBD4, KCTD3, KDM1B, KIDINS220, KIF1B, KIF2A, KLF11, KLF3, KLHL11, KLHL20, KMT2A, KMT2D, KMT2E, KPNA1, KPNB1, LANCL1, LATS1, LCOR, LIMD1, LIN54, LMBR1, LMBRD2, LRIG1, LRP12, LRRC58, LTN1, LUZP1, MAML1, MAN2A2, MAP3K2, MAPK1, MARCHF7, MARK2, MATR3, MBTPS2, MED13, METTL14, MEX3C, MIB1, MICAL2, MICAL3, MID2, MIDEAS, MIER3, MIGA1, MINDY2, MRTFB, MTDH, MTF1, MTMR12, MTMR3, MYO5A, MYO9A, N4BP2, NAA35, NBPF14, NBPF19, NBPF20, NCKAP1, NCOA1, NCOA2, NCOA4, NDE1, NDUFS1, NEDD1, NEK4, NEMP1, NF1, NFAT5, NFATC3, NOS1AP, NOTCH2, NPTN, NR1D2, NR2C2, NUDT3, NUFIP2, NUP153, OCRL, OSBP, OSBPL8, OXR1, PALLD, PANK3, PARG, PBRM1, PCDHGB7, PCYOX1, PDE12, PDS5B, PDZD2, PDZD8, PEAK1, PEX26, PGGT1B, PHC3, PHF20L1, PHF3, PIGN, PIK3C2A, PIKFYVE, PJA2, PKD2, PKN2, PLEKHA3, PLEKHB2, POLK, POM121, PPFIA1, PPFIBP1, PPIP5K1, PPP1R12A, PPP2R5D, PREPL, PRKAR1A, PRPF40A, PRRC2B, PTAR1, PTBP3, PTPN11, QKI, QSER1, RAB11FIP1, RAB11FIP2, RABGAP1, RABL3, RALGAPB, RAPGEF1, RAPGEF2, RAPH1, RBL2, RBM12, RCOR1, RDX, RECQL, REL, RFFL, RFX7, RIC1, RIF1, RIN2, RLIM, RNF111, RNF41, ROCK1, RPS6KA5, RSBN1, RSF1, RTL6, RUBCN, SBNO1, SCAMP1, SCYL2, SDE2, SEC24A, SEC24B, SEC24C, SEC24D, SECISBP2L, SEL1L, SENP1, SET, SETD2, SETD5, SETD7, SH3D19, SHPRH, SHROOM3, SIN3A, SKIC3, SLAIN2, SLC12A6, SLC25A24, SLC30A9, SLC35D1, SLC8A1, SLK, SLMAP, SMAD2, SMAD4, SMARCAD1, SMC1A, SMC2, SMC3, SMC4, SMCHD1, SMCR8, SMG1, SMG8, SMURF2, SNX13, SNX19, SNX30, SOCS6, SOS1, SOS2, SP1, SPAG9, SPECC1L, SPTY2D1, SRCAP, SRGAP2B, SRPK2, SSH1, SSX2IP, STAG1, STRN, STX7, TAB2, TAB3, TAF2, TAOK1, TBC1D5, TCF12, TCP11L2, TEAD1, TET2, TEX2, TGFBRAP1, TGOLN2, THBS2, THRAP3, TJP1, TLK1, TLR4, TM7SF3, TMED5, TMED7-TICAM2, TMEM106B, TMEM184C, TMEM192, TMEM245, TMF1, TNKS, TNKS2, TNPO1, TRAPPC10, TRIM32, TRIM44, TRIP11, TRIP12, TRPM7, TSTD2, TTC3, TVP23C-CDRT4, UBA6, UBE3A, UBE3C, UBE4A, UBQLN1, USP37, USP46, USP8, USP9X, UTRN, VANGL1, VPS4B, WAC, WDFY3, WDR3, WDR44, WDR47, WNK1, XRN2, YME1L1, ZBED6, ZBTB21, ZBTB33, ZBTB38, ZBTB6, ZC3H13, ZC3HAV1L, ZFAND3, ZFP91, ZFR, ZMYM4, ZMYND11, ZNF106, ZNF148, ZNF217, ZNF292, ZNF384, ZNF592, ZNF609, ZNF678, ZNF770, ZNF800, ZRANB1, ZZEF1
Column: jcb_202409123_datas5.xlsx-DN_DEGs_GSEA_CGP-CGP

Genes (142): ACSM1, ANTKMT, ATP5F1D, AURKAIP1, BCL7C, BGLAP, BOLA2B, BRICD5, BSCL2, C19orf33, C1QTNF12, C1orf167, CA2, CALML3, CAPN12, CAVIN3, CCDC152, CCDC85B, CCDC88B, CDC42EP5, CEMP1, CES1, CHRDL2, CHTF18, CHURC1-FNTB, COL7A1, COL9A3, COMTD1, CPSF1, CRABP1, CXCR5, DEFB1, DLX5, DNAAF1, DPM3, DPP7, EIF3CL, ELOB, EVA1B, FAM3D, FASTK, FGF23, FKBP2, FOXH1, GADD45GIP1, GGT1, H1-5, H2AC7, H2AJ, H3C4, H4C12, HP, HPD, HSD17B1, HSF4, HSPB1, IFI27L2, IGFBP6, INAFM1, ISG15, ITIH4, KLK8, KRT14, KRT16, KRT17, KRT6B, KRT6C, KRT81, LAMB2, LCN2, LDLRAD2, LGALS7B, LIME1, LPAR4, LRP3, LTB, LY6H, MAD1L1, MAGED4B, MAP3K6, MCRIP2, METRN, MIA, MICALL2, MMP23B, MMP9, MRPL41, MSMB, MT1A, MTLN, MZT2B, NAPRT, NICOL1, NME3, NPFF, NTHL1, OXLD1, PCOLCE, PCP2, PCSK1N, PET100, PI3, PKMYT1, PLA2G4B, PLAC9, PMFBP1, POLD1, POLRMT, PPP1R14A, PRSS35, PSCA, PTGDS, PTH1R, PTPRCAP, RCN3, REX1BD, RFXANK, ROMO1, S100A1, S100A2, S100A8, SAP25, SART1, SCAND1, SCGB3A1, SCX, SFN, SLPI, SMIM22, SNCG, STAB1, SYCE1L, TGFBR3L, TMEM160, TMEM265, TNFRSF18, TNFRSF6B, TRAPPC5, UPK2, VPREB3, WDR13, ZNF593
Column: jcb_202409123_datas5.xlsx-UP_DEGs-genes

Genes (141): ACSM1, ANTKMT, ATP5F1D, AURKAIP1, BCL7C, BGLAP, BOLA2B, BRICD5, BSCL2, C19orf33, C1QTNF12, C1orf167, CA2, CALML3, CAPN12, CAVIN3, CCDC152, CCDC85B, CCDC88B, CDC42EP5, CEMP1, CES1, CHRDL2, CHTF18, CHURC1-FNTB, COL7A1, COL9A3, COMTD1, CPSF1, CRABP1, CXCR5, DEFB1, DLX5, DNAAF1, DPM3, DPP7, EIF3CL, ELOB, EVA1B, FAM3D, FASTK, FGF23, FKBP2, FOXH1, GADD45GIP1, GGT1, H1-5, H2AC7, H2AJ, H3C4, H4C12, HP, HPD, HSD17B1, HSF4, HSPB1, IFI27L2, IGFBP6, INAFM1, ISG15, ITIH4, KLK8, KRT14, KRT16, KRT17, KRT6B, KRT6C, KRT81, LAMB2, LCN2, LDLRAD2, LGALS7B, LIME1, LPAR4, LTB, LY6H, MAD1L1, MAGED4B, MAP3K6, MCRIP2, METRN, MIA, MICALL2, MMP23B, MMP9, MRPL41, MSMB, MT1A, MTLN, MZT2B, NAPRT, NICOL1, NME3, NPFF, NTHL1, OXLD1, PCOLCE, PCP2, PCSK1N, PET100, PI3, PKMYT1, PLA2G4B, PLAC9, PMFBP1, POLD1, POLRMT, PPP1R14A, PRSS35, PSCA, PTGDS, PTH1R, PTPRCAP, RCN3, REX1BD, RFXANK, ROMO1, S100A1, S100A2, S100A8, SAP25, SART1, SCAND1, SCGB3A1, SCX, SFN, SLPI, SMIM22, SNCG, STAB1, SYCE1L, TGFBR3L, TMEM160, TMEM265, TNFRSF18, TNFRSF6B, TRAPPC5, UPK2, VPREB3, WDR13, ZNF593
Column: jcb_202409123_datas5.xlsx-UP_GSEA_CGP-CGP; jcb_202409123_datas5.xlsx-UP_GSEA_C8-C8

Paper: PMC11895699
